Paper: PMC12162673
Source: Rummagene, which extracts columns of genes from supplementary tables. Genes are given as human symbols even where the study used another organism, and not in the table's order.

Column: fchem-13-1619060.nxml-TABLE_1-Target
Genes (5): AKT1, GAPDH, MAPK1, EGFR, PIK3CA
